Gene lists read by software from the paper's tables and supplementary files (Rummagene). Names were converted to human gene symbols, whatever the organism studied; row order is not kept.

Genes (241): AAMDC, ABLIM1, ADAMTS1, AKR1C3, ALDH1A1, ALDOC, ANKRD40, ANXA4, AP1M2, APLP2, ARFGAP3, ATP5F1C, ATP5IF1, ATP5PD, ATP5PF, AUP1, B4GALT1, BHLHE41, BIRC3, BNIP3, C3, C5orf46, CA12, CA2, CACYBP, CADM1, CAMK2N1, CAPG, CCDC198, CCL20, CCT4, CD44, CD58, CD74, CDA, CDCP1, CHMP2A, CLU, COA3, COX5B, COX7B, COX7C, CPM, CRYM, CSF2, CTSD, CXCL1, CXCL8, CYP51A1, DBI, DEFB1, DEPP1, DERA, DLG1, DNTTIP2, DPH3, DPP4, DPYSL3, DUSP10, DYNLT1, DYNLT3, EIF1, EIF6, ENO1, ERGIC3, ERO1A, FAM162A, FTH1, FXYD2, GAPDH, GOLIM4, GSTA1, GSTA2, GSTO1, H2BC12, HEXB, HGD, HIGD2A, HINT1, HLA-B, HLA-DRB1, HMGCS1, HMGN3, HOOK1, HPD, HSP90AA1, HSPA6, HSPH1, ID2, IDI1, IFITM2, IFT25, IGFBP3, IGFBP7, IL18, IL6, INHBA, INSIG2, ISCA1, ISG20, ITM2B, JCHAIN, JUND, KARS1, KDELR2, KLF10, KRT19, LAMB1, LAMTOR5, LDHA, LEMD1, LIMA1, LIMCH1, LIPA, MALL, MBD4, MCCC1, MICOS10, MIF, MMP3, MPC2, MPZL2, MRPL27, MT-ND3, MT-ND4, MT-ND4L, MT-ND6, MT1E, MT1X, MT2A, MTCP1, MUC1, MXRA7, NAP1L1, NDRG1, NDUFA12, NDUFA2, NDUFA5, NDUFB2, NDUFB7, NDUFC1, NDUFS5, NIFK, NME7, NNMT, NPPC, NREP, ODC1, OPN3, P4HA1, P4HB, PDK4, PDZK1IP1, PGK1, PHLDA1, PIP4K2A, PIR, PJA2, PLAUR, PLOD2, PMP22, POLR2H, PON2, PPIB, PPM1H, PROS1, PRUNE2, PSMC4, PSMD8, PSME2, RASGRP1, RBX1, RETREG1, RHOC, RNF130, RNF19A, RNPC3, RPL3, RPL37, RSL1D1, S100A10, S100A13, S100A16, SAR1A, SAT1, SEC11A, SELENOT, SEM1, SERPINA1, SERPINB4, SERPINE1, SF3B6, SLC16A4, SLC37A3, SLC39A11, SLC41A2, SMIM7, SNRPB2, SOD2, SPOCK1, SPP1, SSBP2, ST3GAL5, STOML2, SULF2, SYTL2, TCN1, TCP1, TECR, TFDP2, TGFA, THUMPD3, TM2D1, TM4SF18, TMA7, TMBIM4, TMCC1, TMEM230, TMEM243, TMEM54, TNFAIP6, TNFSF10, TOB1, TSC22D1, TSPAN3, TTC3, UACA, UBB, UBE2B, UGDH, UGT2B7, UQCR10, UQCRC2, UQCRQ, USH1C, VDAC1, VEPH1, VMP1, WASHC3, WSB1, ZFAND2A
Column: aging-11-102434-s005..xls-06_markers-Unnamed_6
Caption: genes with | log fold change (FC) | > 0.5 and adjPval < 0.05 (**Supplementary Table 2**)

Paper: PMC6914399
